Paper: PMC7575021
Source: Rummagene, which extracts columns of genes from supplementary tables. Genes are given as human symbols even where the study used another organism, and not in the table's order.

Column: ejanet-37-1014-s001.docx-4-Analyte
Caption: Supplemental Digital Content
Genes (5): CCL2, IL1A, TNF, IL6, IL10
